Source: Rummagene, which extracts columns of genes from supplementary tables. Genes are given as human symbols even where the study used another organism, and not in the table's order.

Genes (64): A2M ABCC1 ABCC5 AHNAK ANK3 ATRX AXIN2 BEND2 BRAF BRINP3 CDH1 CLU CRYAB CTTNBP2 CTTNBP2NL DLG1 DLX5 DST EFNA2 ERBB2 FAM107A FBXO32 FOXJ1 GART GFAP GRIA2 HES1 HES3 HES5 HOPX IGF1R IGF2 IL6ST ITGA6 KALRN LIFR LRP1 MAP3K5 MN1 NES NOTCH1 NOTCH2 NOTCH3 NRARP NTN1 NXN OLIG2 OTOG PALLD PARD3 PDGFD PIK3R1 PMP2 PROM1 SOX1 SOX14 STAT3 SYNE2 TJP1 TRIM9 VEZF1 VEZT WDR6 XPR1
Column: 41467_2022_29302_MOESM12_ESM.xlsx-Source_Data_Fig_5-Unnamed_1

Genes (65): A2M ABCC1 ABCC5 AHNAK ANK3 ATRX AXIN2 BEND2 BRAF BRINP3 CDH1 CLU CRYAB CTTNBP2 CTTNBP2NL DACH1 DLG1 DLX5 DST EFNA2 ERBB2 FAM107A FBXO32 FOXJ1 GART GFAP GRIA2 HES1 HES3 HES5 HOPX IGF1R IGF2 IL6ST ITGA6 KALRN LIFR LRP1 MAP3K5 MN1 NES NOTCH1 NOTCH2 NOTCH3 NRARP NTN1 NXN OLIG2 OTOG PALLD PARD3 PDGFD PIK3R1 PMP2 PROM1 SOX1 SOX14 STAT3 SYNE2 TJP1 TRIM9 VEZF1 VEZT WDR6 XPR1
Column: 41467_2022_29302_MOESM12_ESM.xlsx-Source_Data_Fig_5-Unnamed_3

Genes (19): BCL11A CDH1 DACH1 FGF5 FOXK1 GNAS ITGA6 NES NOTCH1 NOTCH2 NOTCH3 NRARP OCLN PACS2 PCDH11Y PLAG1 PROM1 SOX1 ZNF526
Column: 41467_2022_29302_MOESM6_ESM.xlsx-Table_1-Unnamed_0
Caption: AB-like tumors might share ontologic lineage, we compared published neural stem/progenitor cell gene expression sets10,**4**  Supplementary Data 4

Genes (9): FABP7 GLI3 HES1 NES PAX6 PDGFD SLC1A3 SOX2 VIM
Column: 41467_2022_29302_MOESM6_ESM.xlsx-Table_1-Unnamed_1
Caption: AB-like tumors might share ontologic lineage, we compared published neural stem/progenitor cell gene expression sets10,**4**  Supplementary Data 4

Genes (33): AMFR AUTS2 CA12 CCL5 CNTNAP2 DIS3L DNMT3A GREB1 HIF3A HMGA2 IARS2 IGF2BP1 IMMT KIAA1217 LIX1 LPIN3 MAB21L3 METTL21A NEUROD6 NKAIN4 OAZ1 ORC4 SENP5 SERPINB9 SHISA9 SHTN1 SMN1 STMN2 TTYH3 TUBB3 UBR3 USP3 VDAC1
Column: 41467_2022_29302_MOESM6_ESM.xlsx-Table_1-Unnamed_2
Caption: AB-like tumors might share ontologic lineage, we compared published neural stem/progenitor cell gene expression sets10,**4**  Supplementary Data 4

Genes (91): AMOTL2 AP3M1 ATAD2B AZIN1 CCN2 CCNG1 CDV3 COPS8 CORO1C CRYAB CRYZ DDIT3 DNAJA1 DNAJB6 FAM117B FBXL5 FBXO32 FHL1 FSTL1 GABRB2 HDLBP HERPUD1 HNRNPF JAM3 KCNN3 KIAA1191 KLF7 LDHA LIMA1 LIMCH1 LONRF2 MAP4K4 MDM2 METTL9 MIB1 MID1 MIDEAS MORF4L2 MTHFD2 NAMPT NELL1 NEO1 NFE2L2 NKAIN3 NR1D2 NR4A1 PALLD PARD6B PCDH9 PCGF5 PDLIM3 PER2 PNRC1 POGZ PPFIA2 PPP1R12A PPP4R1 PSAT1 RDH11 RHOB RLIM RSPRY1 RTCB SAMD4A SAMD8 SBDS SEPTIN3 SF3B1 SHROOM3 SNTG1 SNW1 SORBS1 SP4 SPARC ST8SIA1 STON2 STOX1 SWAP70 TAGLN2 TBC1D1 TSPAN12 UBE2H UBR5 WAC XRN1 ZFAND5 ZHX2 ZNF143 ZNF207 ZNF548 ZWILCH
Column: 41467_2022_29302_MOESM6_ESM.xlsx-Table_1-Unnamed_3
Caption: AB-like tumors might share ontologic lineage, we compared published neural stem/progenitor cell gene expression sets10,**4**  Supplementary Data 4

Genes (77): ACAT2 ACSBG1 ADH5 ADK C3orf70 CADM1 CALM1 CARHSP1 CD59 CDCA7L COLGALT1 COMMD4 CTTN CYB5B DHCR24 DPYSL5 DUT DYNC1I2 EFNA5 EMP2 ETV5 FABP7 FAM107A FAT3 FBN2 FDPS FGFR1 FUT8 GDAP1 GPD2 GRIA2 HOPX IDH1 IGDCC4 INSR IPCEF1 KIDINS220 LCOR LIFR LRRTM4 LSS MCM6 NOG NRCAM OXR1 PARP1 PDIA4 POLR2D POLR2G PPP2R2B PRXL2A PTPRF RAB2A RAB3GAP2 RAB8B RASSF2 RFC2 RO60 ROCK1 SAT1 SEL1L3 SEMA5A SEMA6A SEZ6L SH3BGRL3 SLC25A5 SMAP1 SPCS2 SSBP2 STOM TDP1 TMEM167A TRNAU1AP TSC1 TUBB2A UMPS WDHD1
Column: 41467_2022_29302_MOESM6_ESM.xlsx-Table_1-Unnamed_4
Caption: AB-like tumors might share ontologic lineage, we compared published neural stem/progenitor cell gene expression sets10,**4**  Supplementary Data 4

Genes (102): ADTRP ANO1 ATP10A AXL BLCAP CALCR CCDC71L CDKN1C CMKLR2 CMTM1 COPG2 CPA4 CRYBG1 CST1 DDC DGCR6 DGCR6L DIO3 DIRAS3 DLGAP2 DLK1 DLX5 DNMT1 DSCAM ERAP2 ESR2 F2RL1 FAM50B GDAP1L1 GLI3 GLIS3 GNAS GRB10 HECW1 HNF1A HOXA4 IGF2 INPP5F INS KCNK9 KCNQ1 KIF25 KLF14 L3MBTL1 LIN28B LPAR6 LRRTM1 MAGEL2 MAGI2 MCTS1 MCTS2 MEST MKRN3 NAA60 NAP1L5 NDN NLRP2 NNAT NPAP1 NTM OSBPL5 PARD6G PEG10 PEG3 PHACTR2 PHLDA2 PLAGL1 PPP1R9A PROK2 PXDC1 RAC1 RASGRF1 RB1 RBP5 RHOBTB3 RTL1 SGCE SGK2 SLC22A2 SLC22A3 SLC67A1 SMOC1 SNRPN SNURF ST8SIA1 SVOPL TFPI2 TP53 TP73 UBE3A WIF1 WT1 ZACN ZC3H12C ZDBF2 ZFAT ZFP90 ZIM2 ZNF215 ZNF331 ZNF396 ZNF597
Column: 41467_2022_29302_MOESM8_ESM.xlsx-Sheet1-Supplementary_data_6_Imprinted_and_X-inactivation_escape_XIE_genes
Caption: hierarchical clustering of 139 currently annotated imprinted genes culled from the literature53–55 (Supplementary Data **6**)  Supplementary Data 6

Genes (86): ACE2 ADGRG4 AKAP17A ANOS1 AP1S2 ARSD ARSF ARSH ARSL ASMT ASMTL CA5B CD99 CDK16 CFAP47 CLTRN CNGA2 CPXCR1 CSF2RA CXorf38 DDX3X DHRSX DNAAF6 EIF1AX EIF2S3 FAM9C FUNDC1 GEMIN8 GPM6B GTPBP6 GYG2 HS6ST2 HTR2C IKBKG IL3RA IQSEC2 KDM5C KDM6A MAGEA12 MAGEA4 MAGEB18 MAGEB3 MAGEC3 MAOA MED14 MPC1L MSL3 MXRA5 NAP1L3 NOX1 NR0B1 OFD1 P2RY8 PASD1 PCDH19 PLCXD1 PLXNB3 PNPLA4 PPP2R3B PPP4R3C PRKX PRR32 PUDP RAB9A RENBP RIBC1 RPS4X RTL4 S100G SHOX SLC25A6 SMC1A STS SYAP1 SYTL4 TAF7L TCEANC TRAPPC2 TXLNG UBA1 USP9X VGLL1 XG ZBED1 ZFX ZRSR2
Column: 41467_2022_29302_MOESM8_ESM.xlsx-Sheet1-Unnamed_1
Caption: hierarchical clustering of 139 currently annotated imprinted genes culled from the literature53–55 (Supplementary Data **6**)  Supplementary Data 6

Genes (99): AFF2 AKAP14 ALG13 ARHGAP4 ASB11 ATP6AP2 ATP7A ATXN3L AVPR2 BEND2 BMX BRS3 CD40LG CFAP47 CHM CNKSR2 COL4A6 COX7B CTPS2 CXorf65 DACH2 DGAT2L6 EFHC2 F9 FAM9B FGF13 FHL1 FMR1NB FOXO4 FRMD7 FRMPD3 GABRA3 GABRE GPR143 GPR174 GRIA3 GRPR GUCY2F HCFC1 HMGN5 IL1RAPL1 IL1RAPL2 IL9R KIAA1210 L1CAM LANCL3 MAGEA11 MAGEA8 MAGEE1 MAP3K15 MID2 NAA10 NDP NHS NHSL2 NLGN4X NUP62CL NXF3 OTC P2RY10 PABIR2 PCDH11X PHEX PHF8 PIR PLAC1 PLS3 PNCK PNMA3 PNMA5 POF1B PPEF1 PQBP1 PTCHD1 RBBP7 RBM3 RBMX2 RPL36A RTL9 SH2D1A SH3BGRL SHROOM2 SRPK3 SRPX SRPX2 TASL TBL1X TCEAL9 TIMP1 TRPC5 TSPAN6 VSIG4 WAS XK XKRX ZMAT1 ZNF157 ZNF280C ZNF711
Column: 41467_2022_29302_MOESM8_ESM.xlsx-Sheet1-Unnamed_2
Caption: hierarchical clustering of 139 currently annotated imprinted genes culled from the literature53–55 (Supplementary Data **6**)  Supplementary Data 6

Genes (105): ABCC1 ABCC5 ABCF1 ABCG2 AHNAK AHNAK2 AKT2 AKT3 ANK2 ANK3 ANKFY1 ANXA1 APC ATRX BLTP1 BMPR1B BRAF BRINP3 CBFA2T2 CCDC88C CD99 CDKL5 CHD3 CTNND1 CTNND2 CTNS CTTN CTTNBP2NL CUL4B DISC1 DNMT1 DNMT3A DOCK11 GART GLIS3 GNAS GOLPH3 GRIA2 HIF1A IDI1 IGF2 IL6ST ITGA6 ITGB5 KALRN KMT2A KMT2B KMT2C KMT2D KMT2E LIFR LRP1B LRP8 MAOA MAP3K11 MAP3K5 MOXD1 MSH3 MTOR MYB MYBBP1A MYCBP2 NELL2 NF1 NF2 NLGN4X NOTCH1 NOTCH2 NRCAM NSG2 PALLD PARD3 PARP8 PAX1 PLXNB3 PLXND1 PTEN PTPRM PTPRZ1 QKI RELN SEZ6 SHOX SLC1A3 SLITRK2 SMAD3 SMARCA1 SON SRPX2 STAT3 SYAP1 SYNE1 TCF4 TCF7L1 TJP1 TNC TRIM9 TRIO TSC2 USP11 USP9X VEZF1 VEZT YAP1 ZNRF3
Column: 41467_2022_29302_MOESM3_ESM.xlsx-Table_1-Unnamed_3
Caption: Unsupervised hierarchical clustering of these **1**  Supplementary Data 1

Paper: PMC9018799
